Paper: PMC9950854
Gene lists read by software from the paper's tables and supplementary files (Rummagene). Names were converted to human gene symbols, whatever the organism studied; row order is not kept.

Column: vdad004_suppl_supplementary_materials.docx-0-AKT1
Caption: To characterize known CNS somatic mutations, a custom GeneRead DNAseq Targeted Neuro-Oncology Panel (Qiagen) (**Supplementary Table S1**)  Click here for additional data file
Genes (9): ATRX CDKN2A BRAF FGFR1 CTNNB1 CIC CDKN2B EGFR DAXX

Column: vdad004_suppl_supplementary_materials.docx-0-FGFR2
Caption: To characterize known CNS somatic mutations, a custom GeneRead DNAseq Targeted Neuro-Oncology Panel (Qiagen) (**Supplementary Table S1**)  Click here for additional data file
Genes (9): H3-3A FUBP1 JAK2 IDH2 GNAS IDH1 GNAQ FGFR3 GNA11

Column: vdad004_suppl_supplementary_materials.docx-0-MYBL1
Caption: To characterize known CNS somatic mutations, a custom GeneRead DNAseq Targeted Neuro-Oncology Panel (Qiagen) (**Supplementary Table S1**)  Click here for additional data file
Genes (9): NOTCH2 MYC NF1 MYCN PIK3R1 PIK3CA PDGFRA NOTCH1 NF2

Column: vdad004_suppl_supplementary_materials.docx-0-PIK3R2
Caption: To characterize known CNS somatic mutations, a custom GeneRead DNAseq Targeted Neuro-Oncology Panel (Qiagen) (**Supplementary Table S1**)  Click here for additional data file
Genes (9): RB1 SDHB SDHC SDHD PTCH1 SMARCA4 PTEN SMARCB1 SDHA

Column: vdad004_suppl_supplementary_materials.docx-0-SMO
Caption: To characterize known CNS somatic mutations, a custom GeneRead DNAseq Targeted Neuro-Oncology Panel (Qiagen) (**Supplementary Table S1**)  Click here for additional data file
Genes (9): SUFU TET1 TSC1 STAT3 TSC2 TERT TP53 WT1 TET2

Column: vdad004_suppl_supplementary_materials.docx-3-Unnamed_0
Caption: To characterize known CNS somatic mutations, a custom GeneRead DNAseq Targeted Neuro-Oncology Panel (Qiagen) (**Supplementary Table S1**)  Click here for additional data file
Genes (139): GRIN2D OSR2 ABHD3 SFRP1 TPM4 ESAM MMRN2 KCNK10 VMP1 COX11 HS3ST4 EDN1 KY LURAP1L GABRR2 FRG2C ADAMTS18 PPP1R3F THBS3 EFCC1 CD36 SEZ6 AGBL1 ANG CCR10 AZIN2 CTXND1 CCR9 TMEM156 MLXIPL GSG1L RGS7 ZNF189 LVRN LHX6 MCTP1 DDX5 OCA2 MUTYH GSTM1 APOC2 C1QTNF12 PAX9 SUSD1 NR5A2 GSTM5 DIPK2B SPAAR FOXE3 SEMA6B SERPINE1 HOXC13 PHOSPHO1 KRT7 TDRD15 TIE1 MEIOB LPAR3 RSPO3 F2RL1 GSTM4 SAT1 SLC22A17 FOXI2 TMEM131L MORN5 DYNLRB2 CDH13 ENTPD2 DYSF SLC22A2 ADGRG5 ARMH1 CFAP43 DCX CD209 PCDH17 LRRC59 FNDC10 TOM1L1 MORN4 BCL6B PADI2 GLI1 CACNA1A LOXL2 C9orf40 FANK1 SPINK2 GFOD1 TREML1 PLD4 CCL13 TOB1 ZNF366 FAM91A1 TLR4 CLEC14A ADGRG1 NUDT15 KLHL35 URGCP GCGR KCNN2 ZNF560 ST3GAL3 OXTR MEOX1 CACNA1D PRSS12 ACVRL1 SCG2 LRATD1 PLVAP ZFR2 GAS2L2 TRIM67 DDX42 PRAM1 POLG2 GRIA1 RAB3IL1 RNF212 HEY1 ABCA8 IGDCC3 PTPRU FOXL1 CR1 CEP152 HPR SNAP91 CCN4 DENND6B DLL4 TGM2 PDLIM3 ZHX1-C8orf76 ECEL1
